Gene lists read by software from the paper's tables and supplementary files (Rummagene). Names were converted to human gene symbols, whatever the organism studied; row order is not kept.

Genes (9): DAB2IP, LDLR, BCL11B, SORT1, LRP1, LPA, FBN1, COL4A1, IL6R
Column: v1.xml-Table_1-Candidate_gene

Genes (9): ZHX2, PITX2, PINX1, HDAC9, ZFHX3, APOC1, PIK3CG, EDNRA, MMP12
Column: v1.xml-Table_3-Candidate_gene

Genes (17): PRRX1, NEURL1, HCN4, GJA1, KCNN3, CAND2, CUX2, CAV1, AOPEP, CXADR, TBX5, SYNE2, SYNPO2L, PTHLH, MYH6, PITX2, ZFHX3
Column: v1.xml-Table_4-Candidate_gene

Paper: PMC4459905
